Paper: PMC4352878
Source: Rummagene, which extracts columns of genes from supplementary tables. Genes are given as human symbols even where the study used another organism, and not in the table's order.

Column: supp_gr.180273.114_Supplemental_Tables.docx-3-Gene
Caption: Supplemental Material
Genes (8): CDX1, GFAP, GGT1, HPS4, IQCE, NR4A2, SFRP1, SHANK2

Column: supp_gr.180273.114_Supplemental_Tables.docx-6-Transcription_Factor_Binding_Site
Caption: Supplemental Material
Genes (78): ATF3, BATF, BCL11A, BCL3, BDP1, BHLHE40, BRF1, CCNT2, CEBPB, CTBP2, CTCF, E2F1, E2F4, E2F6, EGR1, ELK4, ETS1, FOS, FOSL2, GATA1, GATA2, GTF2B, GTF3C2, HEY1, HMGN3, HNF4A, HSF1, IRF1, IRF3, JUN, JUND, KAT2A, MAX, MEF2A, MYC, NELFE, NFE2, NFYA, NFYB, NR2C2, NR3C1, NRF1, PBX3, POLR3A, POU2F2, PPARGC1A, RAD21, REST, RXRA, SETDB1, SIRT6, SIX5, SMARCB1, SMARCC1, SMARCC2, SP1, SPI1, SREBF1, SREBF2, SRF, STAT1, STAT2, SUPT20H, SUZ12, TAF1, TBP, TCF12, TCF4, TFAP2A, TFAP2C, TRIM28, USF1, USF2, WRNIP1, YY1, ZBTB33, ZNF263, ZZZ3

Column: supp_gr.180273.114_Supplemental_Tables.docx-8-Unnamed_1
Caption: Supplemental Material
Genes (62): ANKRD11, AP2B1, APOA5, ARF5, ARRB2, BOLA1, C15orf40, CCNP, CCP110, CDK6, CKAP5, CLDND1, COX7C, CRISP2, CSNK1D, CTTNBP2NL, DCHS2, DDX55, DMAP1, DNAAF3, DNAJC3, DNPH1, ERC1, FKBP1B, GLI4, GTF3C3, JADE1, KLF1, KRT77, LRIF1, MB, MCAM, NICN1, NPDC1, NUP58, PARD3B, PDZD8, PKLR, PPIB, PRDM4, PRDM8, RAB20, RBM39, RFTN1, RNF220, RNPEPL1, S100A12, SCIN, SLC9A2, SMAD2, SMIM24, SOD3, SPMAP1, TDRD12, TMEM243, TOMM40, VAT1L, WDR48, YARS2, ZNF281, ZNF69, ZPBP2

Column: supp_gr.180273.114_Supplemental_Tables.docx-9-Gene
Caption: Supplemental Material
Genes (12): APOA5, BOLA1, CRISP2, DDX43, EGR2, LCK, MLNR, MYF5, PPP1R3G, PRDM9, SMIM24, ZPBP2

Column: supp_gr.180273.114_Supplemental_Tables.docx-10-Gene
Caption: Supplemental Material
Genes (12): ARHGEF10, CUX1, ERICH1, ESRRG, FREY1, GRIK5, HAPLN1, HLX, ITPK1, PRKAR1B, SMAD3, TBX15

Column: supp_gr.180273.114_Supplemental_Tables.docx-18-Gene
Caption: Supplemental Material
Genes (19): ANK2, CACNA1H, CHD8, CNTN4, CNTNAP2, CUL3, DYRK1A, GRIN2B, GRIP1, KATNAL2, MET, NRXN1, NTNG1, POGZ, PTCHD1, PTEN, SCN2A, SHANK1, TBR1
